Paper: PMC5907675
Source: Rummagene, which extracts columns of genes from supplementary tables. Genes are given as human symbols even where the study used another organism, and not in the table's order.

Column: jcav09p1267.nxml--Gene_status
Genes (5): BRAF KIT NRAS PDGFRA YES1
